Paper: PMC8560041
Gene lists read by software from the paper's tables and supplementary files (Rummagene). Names were converted to human gene symbols, whatever the organism studied; row order is not kept.

Column: goab023.nxml--Variable
Caption: **Table 2**  Multivariable Cox regression analysis of 11 genes in colon adenocarcinomaACVRL1FABP4CCL11NDRG1FLT1CDC42ADIPOQAGTTRAV9_2LBPPOMC
Genes (10): ACVRL1 ADIPOQ AGT CCL11 CDC42 FABP4 FLT1 LBP NDRG1 POMC
